Source: Rummagene, which extracts columns of genes from supplementary tables. Genes are given as human symbols even where the study used another organism, and not in the table's order.

Genes (1046): SCARF1, ALS2CL, VPS36, FAM216A, AGPAT4, PPM1F, ETS1, GZMH, NPIPB4, COL23A1, PTPRM, ST6GALNAC4, FAU, ITPA, RELL1, RASGRP1, TOP3B, PEX11B, MED16, CDKN2AIP, PIEZO1, GNPTAB, CISH, RNF168, AFAP1L2, FAM13A, EXOC3, DEDD2, PTPN1, EHMT1, BNIP1, CAPN15, FLNB, URM1, RAB11FIP4, RNF24, SLC25A30, RMND5A, SUB1, GCC1, EPC2, C5orf24, MOAP1, MAPKBP1, BUD31, TBCC, CDC5L, COQ4, SKIL, UBP1, KLHL3, POP7, CDIPT, SENP5, RPUSD3, TCN2, PLXND1, LCP2, LYRM1, TARBP1, SAP18, NIPAL2, PPP2R5C, NPDC1, ATF7, STK11IP, KAT2A, HGSNAT, SDHA, AGAP2, GPR183, LUC7L3, SCHIP1, ERLIN1, CHLSN, CAMK2D, MIOS, CD200, RBKS, MYD88, TMEM164, CFH, ZNF384, ST3GAL4, SERPINB6, TTC24, SLBP, ATXN2L, KIF20B, CIITA, CD3G, P4HTM, PROM1, CERKL, BTBD2, GTF2B, TTC7A, DLGAP4, YDJC, NECAP2, GLTP, SORBS3, UVSSA, PCID2, CAPZB, RXRB, NAAA, HTRA2, CTNNBIP1, PLOD3, LRP5, JOSD1, TAF13, ENG, BEST1, WBP1, SH2D3C, PIK3AP1, PBX3, PIGO, C18orf21, EIF5, RAB37, PFKP, SHANK1, PRR5L, PPP1R2, MRPL47, B4GALT6, ANAPC5, PRRC2A, TRIM14, CHCHD2, PRDX3, DGKZ, ING5, PDCD6IP, ING3, FAM219B, SLC35F2, CD33, BRIX1, NUDT21, SCRN2, STT3B, AP1G2, RBM7, GLI4, ARFIP2, MAN2C1, SERPINB1, DEPTOR, TFCP2, ZMIZ2, RORA, HSPA14, ATP13A1, RBP5, SNAP47, MOB1B, STK10, RPS6KA4, EMC3, OSER1, NDUFA6, DHRS1, SNX1, ICOS, NHLRC3, PLD3, CELF2, COA5, GPRIN3, C1QTNF4, MLLT3, EXOSC9, ARL6IP1, ARVCF, LZTS2, MILR1, EIF1AD, FASTKD1, DGAT1, NDEL1, IGFBP7, TMEM43, SP2, EIF5B, COMMD7, MAN1B1, NSA2, GFI1, ESRRA, ATN1, PROSER1, HNRNPH3, ZNF394, SIGIRR, ZNF707, HNRNPH2, MOV10, TTLL3, PLCXD2, GPR65, ZNF512B, MAN1A1, VOPP1, NHERF1, TXLNG, GSDMD, TXNDC12, SCARB1, TRAF5, TOM1L2, VRK1, BCL2L2, ANPEP, ADM, DROSHA, POLL, CUL7, GHDC, SLC45A3, ARRB1, CD47, NCOR2, CCDC66, FAM168A, USB1, AP2B1, DIAPH1, CLN3, MECOM, RER1, BTBD6, NCOA6, ZNF444, ARRDC1, ZNF669, IVD, GPAA1, SAMD3, CSRNP1, CAMLG, KIF13A, MGLL, CALCOCO1, AKT3, TCTA, NEK3, IL18BP, CLCN6, MMS19, PCBP1, PRPF18, WASF2, ZNF266, SYTL1, ZNF622, P2RY10, MS4A4E, ZSCAN30, RAD9A, AGTPBP1, MLF2, ABCB4, SETD5, STIM2, KLF8, PCED1A, RNF215, MFNG, ATIC, OGT, SLC15A3, CPSF7, FBXO5, ATAT1, GCHFR, POMGNT1, CIZ1, TIAM1, PCGF3, GNAQ, CAMTA2, REXO2, VMA21, MLLT1, KTI12, ALKBH5, DOK1, IRF5, PUS10, LY9, SMARCAL1, TARBP2, AHCYL2, HMG20B, CD8A, CLDN15, SV2A, ETV6, SNX25, SLC17A9, BZW1, ACAA1, ZC3H3, CDK7, RNF6, VPS28, BEX2, RBMX, CEBPZ, C12orf76, RFX7, SDR39U1, RBM15, SLC25A22, PRPS1, PNPLA6, RPF1, CIC, ZNF329, VILL, NAE1, LENG8, AP4B1, SYNDIG1, FUT7, CREB3, SLC27A1, GIT1, NFYC, FRA10AC1, ACTN1, TBC1D2, RNF125, SMC5, ELF4, PIM2, TBC1D9B, PRAM1, UQCC1, MVB12A, RFX5, ABCD4, VIPAS39, CLK2, SCAMP3, EML3, ADAM15, IL17RC, TGFBR2, ZNF586, TM9SF4, C12orf57, KLF7, CAMKK2, SLC16A5, EPHB6, NAMPT, INPP5D, TIAL1, SLC9A6, RTKN, NBEAL2, SCN2A, RHOT2, MOB1A, APP, ACAP3, CUL9, IFRD1, ZNF251, PIGG, SH2B1, SAMD4B, SLC12A2, TNFRSF10B, TIFA, GGA3, PCBD1, ZNF580, CAMK2G, STK17A, DDIT3, PRNP, LTBR, KLC4, RECQL5, LBH, RNF113A, MYSM1, HSH2D, CFLAR, LOX, HPCAL1, NR4A3, MRI1, EPC1, D2HGDH, TBC1D13, TRMT10C, ZNF91, ECH1, ZMYM3, JAZF1, SH3YL1, THAP1, PABPN1, TPP1, PCGF5, QRSL1, DYNLT3, ALYREF, GOLGA8N, ATG5, FBXO33, NRROS, RAB33B, DIABLO, SEC31B, CDIP1, B9D2, TTC31, CYB5R3, CMTM7, TMEM42, ALOX5AP, EFCC1, SMAD1, LHFPL2, MBD6, CASP10, RGP1, RAB30, CASP6, ZFAND2A, PYHIN1, SEMA6A, ATP8B2, PKIG, SRSF11, DDX39B, SLC25A29, NOC2L, BCAS2, ZNF451, ARHGEF17, RPAP1, RUNX2, ZNF518B, MAT2A, GTPBP2, TMEM39B, MGRN1, TMED2, PLA2G6, TRPV2, L3MBTL1, TOE1, GADD45A, FLYWCH1, ACADVL, ZKSCAN8, DPAGT1, COQ10B, SMG7, C5orf63, LRRC14B, GRAMD1A, DNAJC3, PYGM, GSTM4, C15orf62, PIAS3, BACE1, STK17B, TOB1, SHANK3, BCKDK, CLIP1, ROGDI, TBC1D17, GSTM2, PYCR2, BCL10, CACNB3, KAT7, SCAMP2, TRPC4AP, UBA7, CD34, IL2RA, SNX22, BMP1, COX7B, KPTN, SLC33A2, ANKRD50, RFWD3, RAI1, RGS1, APEX1, CENPT, PRMT2, FAM111B, EEF1D, TJAP1, MBD1, DNAJB9, ACSS2, IL18, APBB3, USP21, AAAS, DNAH1, PTGER2, BCS1L, TBXAS1, DHX8, NIPAL3, PHC1, ZNF385A, UBAP2L, IKZF3, COMT, DBF4, TXN2, MED24, UBQLN4, ZNF791, RBBP7, COASY, ARHGEF2, CHIC2, GNAI3, ZNF430, MOGS, ZNF76, NPY, SZT2, ZFAND2B, MUC4, ZBTB33, PLEKHA2, MEN1, AKR1C3, NAA40, STARD3, CREB3L4, PDE12, PARVG, DNPEP, DENND4B, ERCC3, EIF2S3, TEC, SS18L1, ARHGAP1, ARHGAP33, PPP6C, RNPEP, MARVELD1, PRKACA, ERP29, PGF, MYO15B, RAB11B, KANSL2, TCEA2, MTHFSD, EML4, PTTG1IP, GCDH, PTPRJ, OSBPL7, CSAD, CTDNEP1, MPV17, ECI2, SYAP1, CCDC43, LANCL1, BET1L, VGLL4, G3BP2, DAP, ALDH8A1, MZF1, STAT5A, FBXL6, SLC8B1, PPP6R1, KRTCAP2, NPIPB3, MANBAL, KPNA2, UNC13D, UCKL1, SOCS2, ABCA2, GOLGA4, FBXW7, CTNND1, SIRT3, GBA2, RPN1, ANXA4, CPSF1, MTA1, CD247, PCIF1, GPR162, COX6A1, ZDHHC8, CUL4A, CD9, CHD7, NHERF2, WRAP73, MSR1, SYMPK, CD109, CMTM6, LRFN2, NFATC3, ATP1B1, PRDM8, FERMT3, HDAC7, EIF2B4, ZNF512, PEAK1, ING1, USP1, CSNK1G3, NAT10, PRR14, ARHGAP27, CRAT, CD3D, CASP2, SLC35H1, EBP, SMARCD1, ANP32B, DNAJB1, SRSF3, ZRANB2, TICAM1, L3MBTL3, MLLT11, SPOP, CDC16, ZNF33B, PRX, FOCAD, NPEPL1, ZNF514, IPO13, SUSD1, GBP4, DDX17, PARP6, POGZ, CLP1, DNAJA2, TRAPPC2L, NELL2, ENDOD1, SSR4, TM7SF3, TGFB1, GINM1, IL1RAP, RUFY3, STK25, KDM5B, THBS3, NEIL3, ZNF692, AHCYL1, NDUFA1, GPA33, PAIP1, PACS1, HECTD3, ZMIZ1, CLCN7, LETMD1, GIMAP6, ERMARD, E2F2, PWWP2B, CD55, BTN2A2, INF2, STK36, RBM27, MAST4, ABTB1, BRAP, ZNF256, TRMT13, YME1L1, PDE8B, HIVEP1, LRSAM1, FHOD1, C2orf69, TSPAN32, ZNF350, DNTTIP2, CDKAL1, CCDC57, WSB1, CYYR1, COIL, MAPK12, METAP1, NR4A2, TAF1C, CDC25A, UCP2, GTF3C2, WDFY2, SRCAP, PHYKPL, R3HDM2, SNW1, CORO6, IRAK3, IDH1, SLC16A1, RNF44, AK3, EAPP, PPM1D, ROBO4, APBB1, PDCD4, RALGPS2, LSM14A, CLEC9A, ERICH1, EXOSC6, S100Z, ISCA1, RAB9A, ARID1A, TADA2B, ABCC1, ODC1, CNOT3, PTPRD, SBDS, PML, CALN1, ULK3, PDK3, RWDD1, COPS2, PRKAB2, PIP5K1C, PRCC, PRSS57, GATAD1, DCAF8, NINJ1, METTL3, CPNE1, SLC48A1, VAMP4, TESK1, ZFPM2, EDC3, UBE2G2, FAM47E, LRRC59, SEC11C, TMEM63A, LZTR1, CBFA2T3, SLC75A1, AMFR, CRELD1, CYCS, SACM1L, TSPYL1, C20orf96, PI4KA, PPP1R15A, ARFGAP1, CTLA4, SPNS2, CNDP2, MMGT1, HNRNPC, TFEC, FOXP1, PNKD, COXFA4, MED30, MBOAT7, ZBTB48, RAP1GAP2, MAU2, WDTC1, MOB4, TAGLN2, RFNG, CNP, BAALC, NCSTN, ASB13, NCLN, MAN1A2, DMAP1, STON2, EXOC7, ZBTB46, TEX261, BTG2, CCNL2, RAB5A, KLRF2, MN1, UAP1L1, CD28, EIF2D, VAT1, ZC3H15, MAPKAPK3, ZNF92, CIAO1, WNT9A, LRRC41, GZMM, TAB1, FNBP1, TUBGCP2, CRYZL1, TSPYL2, HBEGF, RIN3, VHL, SIRT6, IFFO1, ZBTB26, DENND6A, TP53I3, SCARB2, NRXN2, ZNF467, AKTIP, SUCLG2, MUS81, CD2, CCR7, CD83, PNPLA8, WDR59, TPM4, JUNB, SH3BP2, PACS2, SMARCA5, PKD2, PRICKLE4, DIP2A, TAPBPL, FES, STX4, NOTCH1, ZBP1, PNRC1, CCDC97, SKAP1, PLCB2, C3orf38, MKNK1, NET1, HBS1L, AGAP6, CDKN1B, ACCS, CCDC59, MICB, MRPL44, OCIAD1, SLFN5, UGCG, GSK3A, BRD4, INPPL1, THUMPD1, USP3, PXN, INSR, ANKZF1, POLA1, TMUB2, VPS45, COPS7B, RNF220, KMT2D, STK39, FMNL1, COMMD3, RABL2B, HSPA2, ARL6IP5, SP3, WDR6, HACL2, RASGRP2, CNST, HERPUD1, CD99, TWF1, OSBPL5, TAX1BP1, INO80B, C11orf21, PDPR, MASTL, GPR18, HAUS2, MATR3, CAPN11, STX16, TBC1D2B, GTPBP3, PTDSS2, RAPGEF3, MAP3K11, ZNF185, SDHC, PHF21A, NKG7, GALM, SGSM3, SPTY2D1, PIK3CG, GPATCH3, CRCP, MAST2, PLXNB2, ACKR3, ATP2C1, SNRPG, SYS1, PTPN23, PARVB, PPP1CC, CRHBP, ODF2L, RAB7A, KIF5B, MTFR1L, TSC2, ZNF621, NDUFS2, RBCK1, EPHX1, REEP4, CYTIP, GANAB, ST18, DDX6, GRPEL1, NCDN, KSR1, UBE4B, MAVS, AP2A2, OTUD1, DALRD3, NUAK2, DDX24, CTDSP2, MMD, DAPK1, SLC37A3, ZNF644, ERAL1, ANKRD37, TNPO2, TENM1, SFXN3, SNAPC4, HAUS5, PELP1, PGAP3, GYS1, SAR1A, PHF5A, CDK10, EMC7, LPCAT4, SYNGAP1, PDE6G, ATP6AP1, ZNF496, BIN1, MDC1, TMTC4, TOMM7, CDV3, ZMYM6, SRRM2, ZFP36L2, ATG16L2, GALT, SH3BP5, CLSTN3, MRPL54, BCL11B, JMJD6, ARF3, EFHC1, FBRSL1, ZBTB1, SYF2, SUOX, ARHGEF3, DVL3, KCNAB2, MROH6, DNTT, PAM16, NLRX1, FAM133B, FAH, FBXO21, TOMM22, BACH2, PSMC5, DENND5A, GSE1, ACBD6, SCCPDH, CXCR4, BLZF1, LDB1
Column: 12964_2024_1732_MOESM2_ESM.xlsx-AKT3-Unnamed_2

Genes (658): FBXO41, MYO9B, CARS2, ACAD8, TMEM258, EML3, CLCN7, SLC4A2, VAMP1, EHBP1L1, GTPBP3, CARD16, ENO3, ACO2, CNOT3, PI4KA, SRRT, MED22, TTLL3, CAMK1D, PLCB2, TMC6, ARFGAP1, MED16, C19orf53, NCOR2, CCDC57, ATG16L2, MDC1, SNAPC4, PRKRIP1, DGAT1, MAN2B2, ANKRD52, CNPPD1, TCIRG1, TMUB2, MARK2, HNRNPA2B1, TAF6, BTBD2, SGSM3, UQCRQ, UBA7, SIPA1, TAOK2, PANK4, DDX17, SEMA6C, EFHC1, ACAA1, UBQLN4, FADS3, MVD, ABCB8, MBD6, RIC8A, TELO2, HPS1, ATP1A1, TSPAN17, LENG8, CCDC97, NDUFS5, SH2B1, DGKZ, WDTC1, VAC14, GIT1, MMADHC, NUP35, SCAMP4, CLDN15, GGA1, NDUFA10, DOT1L, RNF123, RNF31, SIN3B, ZNF276, SIDT2, UNKL, TOR3A, POLM, CYTH2, MED24, DIP2A, MON1B, NDUFS4, GSAP, NAGK, SLC35A4, ARAP1, CLK2, MAP2K7, L3MBTL1, CD19, PKD1, RABGGTA, ARRDC1, TMED4, EBPL, GABBR1, FBXW8, NUP85, KIFC2, TTYH3, ABCA7, MBTPS1, CBFA2T3, SUN1, TM4SF1, SKIC2, RNF44, CC2D1B, DDX51, DVL1, PCIF1, LMF2, ZFTRAF1, WDR90, RASAL3, LRRC14, GIGYF1, EIF2B5, TMC8, NAT10, METTL17, MOGS, ZNF76, NACA, BRAT1, SP2, CDK10, IRF3, CORO6, KCTD7, GRIPAP1, RAPGEF3, DGCR8, BRPF3, NCOA5, RBP5, TPT1, BET1L, NFATC2IP, PIGQ, PATZ1, RMDN3, COX6C, ESRRA, TUBGCP2, UBE3B, MCM3AP, CAPN10, LSS, SYTL1, TNPO2, TRIM44, UXT, HGS, ZBTB40, INTS1, SLFN13, CC2D1A, UBP1, CRTC3, ARID1A, BATF3, YKT6, STK36, SUN2, PTBP1, GANAB, TNK2, MTDH, CLSTN1, PLXNA3, PNKP, TXN, INCENP, USP19, FASTK, AGAP6, NCLN, MAN2B1, RAD9A, ANKZF1, PPIL2, LIG1, COASY, NUDT22, ATAD3B, CBX7, ABHD17A, SIRT7, DNMT1, MMS19, VPS39, CHFR, INPPL1, APBA3, SH3GLB2, SFI1, RXRB, TOP3B, DBF4B, OSBPL5, RNF40, LRCH4, SLC39A13, GAK, CAPN1, RABEP2, MYD88, ACTN4, SNRNP70, TUBGCP3, HOOK2, TCF25, CUL7, DDX11, ERCC3, DDX56, EAPP, MAN1B1, PFDN4, GDI1, NDOR1, MICALL1, DNPEP, SZT2, EXOC3, PIGG, UBE2G2, ACSS1, MEGF6, STARD3, MAN2A2, MBD1, CXXC1, NCSTN, ANKFY1, DMAP1, E4F1, SLC25A29, SGSM2, ARHGEF17, SLC12A7, C2CD5, SDR39U1, VPS51, PTOV1, TBC1D10B, TAF1C, TTC31, INPP5E, DPH1, EVI2A, PTRHD1, MIB2, WDR6, ANAPC2, NBEAL2, DPY19L3, PFKL, NUMA1, DGKQ, CDC25B, FASTKD4, AP5Z1, RHOT2, ATP13A1, TAB1, CREBZF, IPO13, CCDC88B, TMCO6, UNC13D, WWP2, ARHGAP33, FUS, SREBF2, TJAP1, RBM10, BCL9L, STMN3, PLD2, MAVS, TRIM56, STK25, CPSF7, ZSWIM8, WRAP73, EME2, STK11IP, TBC1D10C, TYK2, TEX261, HIF1AN, SLC17A9, TUBGCP6, CYB561A3, ARHGEF1, JMJD8, SMARCC2, NOP10, ZGPAT, PIEZO1, MTOR, ROMO1, TBC1D13, CLASRP, AHDC1, ZAP70, POMT1, DENND4B, ITPR3, PIAS3, SUPT4H1, CAPN15, CASP4, FLYWCH1, CROCC, UCKL1, CPSF1, TMEM259, ACAP3, AKAP8L, MAEA, CENPT, MUS81, MSH5, ITFG2, KMT2D, OSBPL3, TTC7A, PBX2, IFI27L2, RNF26, GGA3, COPS7B, NDUFB4, LPCAT3, SAP18, MFSD12, AP1G2, UBL5, HIP1R, SH2D3C, OSBPL7, HNRNPA3, WASF2, ZFYVE21, NUP188, SYNGAP1, PTGES2, GPC2, BAHD1, CTC1, ASCC2, BRD9, NEURL4, TSC2, RANBP10, EP400, RBCK1, ATP13A2, DMPK, PLA2G6, ZMIZ2, TOM1L2, CD22, ZNF169, METTL3, ELAC2, NDUFC1, RPAP1, AP2A1, COX6B1, C1orf54, SLC44A2, NISCH, HECTD3, CLUH, BROX, CACNB3, STK11, SLC35E2B, ZNF514, MYO15B, PACS2, MATCAP1, TNFRSF14, ELMOD3, RNF181, LPCAT4, KCTD13, CDAN1, HIGD2A, TIMM9, PIK3C2B, PRKCSH, TTC24, POLG, ATP2A3, RABL2B, NELFCD, RAB11FIP3, SCAF1, CABIN1, COX14, DDX54, ATF7, WDR81, MAP4K1, LDB1, FAU, DVL2, NPC2, SUGP2, CACTIN, MAN2C1, CDCA3, CCNL2, HDAC7, E2F4, ZDHHC8, WDR19, THOP1, PPP2R3B, DVL3, ZSCAN18, ULK3, RCCD1, COX5B, SEC31B, TRIM41, PPP1R12C, CIZ1, CHTF18, OST4, TMEM33, PGAP3, PCED1A, SLC2A11, UBAP1L, RNPEPL1, COLGALT1, PIK3CD, XTBD1, IRAK1, COX7A2, LZTS2, PIGO, QSOX2, EXOC7, AKT1, ATIC, EMC4, MPRIP, GMFG, FANCA, FLCN, MTA1, ZNF707, TBC1D17, SLC12A9, MED25, GBA2, STIM1, RAVER1, IFFO1, DOK3, MYBBP1A, TSSK4, FBXL14, PHF2, UBXN11, VAV2, PLK1, SCAND1, POLRMT, STK40, TMED7, PPP6R1, PRRC2A, EHMT2, OSGEP, RASGRP2, COX7C, DUS1L, PHC1, LLGL2, SLC39A8, LTBP3, SAMD4B, SLC25A42, TESK1, ENG, LRWD1, MAML1, FBXL6, PAN2, MEN1, PRPF19, SPG7, PHKA2, ARGLU1, LLGL1, PIP5K1C, PI4KB, SCRIB, CIAO1, PKN1, IVD, NCAPD3, MAU2, PSMD2, PCGF3, ZNF444, DHPS, MLLT1, PFDN5, MTCL2, TMEM129, GRAMD1A, CALCOCO1, FAM193B, ABTB1, MICAL1, RHOF, SLIRP, AKT2, TRIM28, GTPBP2, GNG7, CPSF4, NAA40, SUMO1, MAP4K2, IFT27, ZFYVE19, DNM2, UQCRB, RANGAP1, KHSRP, DDX41, FBXO46, CMTR1, GTPBP6, SERP1, LZTR1, BTN2A1, STX16, AP2A2, CDK5RAP3, SS18L1, SYMPK, PHYKPL, TBC1D22A, FBRSL1, MAST2, SEC24C, MGAT4B, TTC13, SHKBP1, TBC1D9B, CHMP1A, FLII, HAUS5, USP21, XRCC3, RPS27A, SNX1, DPP9, AP3D1, EHMT1, GMIP, REPIN1, ZNF512B, PYGO2, TRMU, L3HYPDH, ZMIZ1, APBB3, ESPL1, ADCY7, CAMTA2, SLC41A3, KLC2, TMEM175, CUL9, TMEM59, VARS2, NCOA6, TMEM126A, PLXNB2, ZNF598, PTPN23, ENTPD6, INF2, DMWD, USP20, RNF113A, GTF2A2, TECPR1, COX6A1, SEC61B, PPOX, ZC3H3, ZC3H7B, PELP1, HINT1, ATG4B, NSMCE2, SMG5, PPP6R2, IFITM3, ZNF862, NPHP4, EMC7, MTHFSD, ZNF384, CLEC2D, MZF1, COX7B, NACC1, RHBDF2, CNTROB, PNPLA6, MINK1, DNASE1, VILL, ANKMY1, ZRANB2, ZNF783, MAT2A, SRCAP, ALDH16A1, SMARCD1, ACOX1, ADCY6, MTSS1, PABPC1L, DCAF15, ASPSCR1, SLC7A6, DHX30, GORASP1, WDR4, ANAPC10, C1orf159, TIMELESS, CSNK1G2, DNAH1, SF3B5, SBF1
Column: 12964_2024_1732_MOESM2_ESM.xlsx-AKT1_AKT2-Table_S15

Genes (266): PI4KA, SAMD4B, SMARCD1, CDC16, SLC25A29, SH2D3C, IPO13, AGAP6, CLK2, TUBGCP2, CHIC2, PTPN23, TNPO2, LPCAT4, CUL7, LENG8, SGSM3, TOP3B, RXRB, GYS1, COASY, SS18L1, VILL, MAU2, ABTB1, RNF44, AP1G2, TBC1D17, MEN1, TJAP1, WASF2, TSC2, EDC3, PCIF1, SUCLG2, ACAP3, AP2B1, RAB5A, PHYKPL, NOC2L, KMT2D, FAU, CUL4A, PPP6R1, CAMTA2, EFHC1, COPS7B, TBC1D9B, DGAT1, TTC7A, STX16, FBXL6, MAN1B1, FLYWCH1, COX6A1, STARD3, DNAJC3, CLCN7, SNX1, NCOR2, DVL3, CAMK2G, CIZ1, EML3, ZNF514, COX7B, INPPL1, EHMT1, CAPN15, TEX261, IVD, SYNGAP1, WDR6, TBC1D13, FERMT3, APBB3, ATP8B2, UCKL1, CIAO1, TTC31, ZC3H3, NCLN, BET1L, SLC17A9, PLOD3, GGA3, RGP1, HMG20B, LZTS2, UBP1, ZMIZ1, RPAP1, ROGDI, GHDC, STK25, ZNF384, FBRSL1, DNPEP, PIGG, PIAS3, MED24, PIEZO1, IFFO1, AP2A2, TMUB2, STK11IP, MTFR1L, ZNF444, ZNF707, ZNF512B, JMJD6, SRCAP, MBD6, SP2, PLCB2, ARHGEF17, TTLL3, GTF2B, PDK3, CCNL2, BLTP3B, OSBPL7, MAT2A, GRAMD1A, NAA40, HECTD3, LDB1, RAD9A, TFCP2, TESK1, ARFGAP1, TARBP2, NBEAL2, SNAPC4, ARHGAP33, MED16, DMAP1, PCED1A, ZDHHC8, MAVS, OSBPL5, L3MBTL1, CENPT, ANKZF1, PCBP1, ULK3, DIP2A, UBA7, DNAH1, ESRRA, ZFTRAF1, UBE2G2, GBA2, BTBD2, RNF113A, ARRDC1, UBQLN4, RASGRP2, CCDC57, RAPGEF3, MMS19, SDR39U1, SYTL1, PRRC2A, CUL9, MBD1, WRAP73, CDIPT, ZMYM3, MAST2, CDK10, PLA2G6, RABL2B, UNC13D, GATAD1, DALRD3, CORO6, TAB1, CALCOCO1, ATP6AP1, GIT1, DENND4B, NDEL1, MYD88, PACS2, ZMIZ2, PIGO, DDX17, PELP1, PYCR2, LZTR1, GTPBP2, MLLT1, GANAB, PRMT2, SEC31B, CPSF7, HPCAL1, CLDN15, METTL3, ATP13A1, RBCK1, C18orf21, ERAL1, PGAP3, NCSTN, SYMPK, HDAC7, CPSF1, CBFA2T3, NAT10, EXOC3, PHC1, ENG, CNOT3, EPHX1, STK36, PTDSS2, WDTC1, MYO15B, ATF7, TOM1L2, ZRANB2, MTA1, EMC7, PNPLA6, POMGNT1, CACNB3, INF2, SH2B1, EXOC7, EAPP, TTC24, HAUS5, SZT2, RBP5, PLXNB2, MDC1, SLC25A22, MUS81, ZNF791, ATG16L2, ARID1A, CCDC97, ZNF76, ATIC, ACAA1, SSR4, GTPBP3, PCGF3, TAF1C, RER1, GCDH, MTHFSD, PIP5K1C, ERCC3, MZF1, TAF13, MOGS, DGKZ, RHOT2, VAMP4, SAP18, NCOA6, USP21, MAN2C1
Column: 12964_2024_1732_MOESM2_ESM.xlsx-AKT1_AKT3-Table_S16

Genes (364): D2HGDH, NDUFA6, CLDN15, CLCN7, DGAT1, RBP5, CLK2, PGAP3, CIZ1, METTL3, NCLN, WSB1, ZFTRAF1, VMA21, UNC13D, CTDNEP1, MOGS, CCDC97, SNX1, PKD2, EHMT1, TMUB2, PIGG, CIC, ATP13A1, GSK3A, GGA3, KAT2A, MAN1B1, RNF44, TAB1, CDK10, REEP4, ZMIZ2, CSAD, NCOR2, PNPLA6, SLC75A1, NBEAL2, TJAP1, PIK3AP1, KLC4, TESK1, CUL7, WDR59, NCOA6, PCGF3, SRSF11, PELP1, ATF7, RAD9A, EXOC7, PIGO, MAU2, UVSSA, TBC1D9B, RNF113A, TRPC4AP, ZNF266, EXOC3, SMG7, COX6A1, PCIF1, ARHGEF17, PIP5K1C, MLF2, ATIC, TTC24, PDPR, ELF4, OSBPL7, DMAP1, PRKACA, RHOT2, C12orf57, TBC1D13, MBD1, RAI1, FAU, MYO15B, DIAPH1, TRMT10C, ZDHHC8, ARFGAP1, PTPN23, DENND4B, RABL2B, MZF1, PROSER1, EFHC1, SNAPC4, STARD3, CPSF1, HNRNPH3, SDR39U1, LDB1, UBAP2L, STK25, EAPP, PHC1, CAMTA2, PCBD1, DVL3, ABCA2, IFFO1, CENPT, GIT1, ESRRA, HACL2, ACBD6, IVD, ZNF514, FBRSL1, THBS3, MYD88, SGSM3, ZNF621, LENG8, TEX261, ACADVL, PRCC, PRRC2A, CIAO1, NCSTN, MRPL47, UBE4B, POGZ, ANP32B, ARHGAP33, ZFP36L2, SEC31B, SMARCD1, ACAA1, PIEZO1, DNAH1, TOMM22, ERP29, ENG, ZNF444, GTPBP3, HECTD3, ZNF91, MGRN1, STK10, PRR14, TRIM14, UBA7, GSE1, WDTC1, ZNF385A, RPAP1, AGAP6, ZBTB26, GANAB, CLCN6, PARP6, ATN1, MAN2C1, PRKAB2, PLA2G6, NRROS, RPN1, SRRM2, CBFA2T3, CLSTN3, SERPINB1, RASGRP2, PNKD, EML3, ULK3, CORO6, TUBGCP2, MAST2, RBCK1, INPPL1, FAM168A, STX4, ZRANB2, CUL9, SLC25A29, ARVCF, ACAP3, USP21, CIITA, TMED2, SHANK1, CTDSP2, PACS2, UQCC1, BTBD2, KLHL3, LYRM1, UCKL1, GALT, ZNF512B, RAB11B, KLF7, ERCC3, PPP6R1, WRAP73, FHOD1, FLYWCH1, CCDC57, COX7B, INF2, SHANK3, PLCB2, MTHFSD, RAPGEF3, NPEPL1, CELF2, MAPKBP1, NEIL3, AP2A2, TNPO2, SAMD4B, ATAT1, LUC7L3, PHF21A, MAVS, BCL2L2, MEN1, TBC1D17, ARRDC1, RAB30, TSC2, MED24, ATG16L2, ING5, LZTR1, CACNB3, IPO13, TOM1L2, MBD6, MED16, DIP2A, APBB3, TOP3B, UBQLN4, PI4KA, ANKZF1, STK36, DGKZ, ZNF707, LPCAT4, SH2D3C, MUS81, SETD5, RAP1GAP2, DDX39B, SH2B1, KCNAB2, SRCAP, FBXL6, TTC31, USB1, MAN1A2, MLLT1, NAA40, NDUFA1, DHX8, C20orf96, WASF2, GBA2, STK11IP, TTC7A, NPIPB4, TAF1C, COXFA4, PLXNB2, MAT2A, SYMPK, CCNL2, UBP1, SS18L1, CAPN15, PGF, C5orf24, THAP1, PCED1A, DDX17, HNRNPC, EMC7, PIAS3, OSBPL5, NAT10, PAM16, COPS7B, BET1L, TMEM63A, PXN, MTA1, ZMIZ1, HAUS5, ARHGAP27, SP2, AP1G2, MDC1, LZTS2, CD99, TTLL3, SNRPG, KSR1, VILL, SZT2, DROSHA, CNOT3, SORBS3, GTF3C2, PABPN1, BRD4, RXRB, GLTP, NSA2, ARID1A, TICAM1, MYSM1, TRAF5, ZNF251, CPSF7, AHCYL2, MOV10, EIF5B, PHYKPL, GTPBP2, ABCD4, TBCC, HDAC7, ATXN2L, ANAPC5, INPP5D, UBE2G2, KMT2D, WDFY2, DCAF8, SIRT3, ZC3H3, GRAMD1A, SYTL1, CALCOCO1, WDR6, TOMM7, PML, TM9SF4, ZKSCAN8, ZNF384, ABTB1, SAP18, OGT, ZNF76, R3HDM2, FMNL1, L3MBTL1, COASY, SLC17A9, SYNGAP1, PACS1, CASP2, MMS19, DNPEP, TXNDC12, STX16, TIAL1, WBP1
Column: 12964_2024_1732_MOESM2_ESM.xlsx-AKT2_AKT3-Table_S17

Genes (219): SMARCD1, ARFGAP1, GBA2, GANAB, ZC3H3, SRCAP, EFHC1, MOGS, SNAPC4, SZT2, RHOT2, RAPGEF3, CCDC57, MED16, ZFTRAF1, RBCK1, STK11IP, FLYWCH1, PLXNB2, USP21, DGAT1, PLCB2, OSBPL7, MYO15B, PLA2G6, CUL7, GRAMD1A, GTPBP3, NAA40, EHMT1, SDR39U1, CALCOCO1, COPS7B, AP1G2, GGA3, UBE2G2, TTC31, PIEZO1, SGSM3, MLLT1, ABTB1, ATF7, PIGO, PIP5K1C, SAMD4B, ACAA1, WDR6, IFFO1, STARD3, COX6A1, APBB3, WDTC1, DIP2A, PHC1, TBC1D13, CIAO1, COASY, AGAP6, PRRC2A, SYNGAP1, MEN1, PACS2, NAT10, ARID1A, WASF2, AP2A2, CDK10, KMT2D, SEC31B, LENG8, ARHGEF17, PI4KA, RPAP1, NCOA6, TUBGCP2, LZTR1, RASGRP2, ULK3, RABL2B, MAST2, SLC25A29, ACAP3, ATP13A1, ZNF514, MBD1, NBEAL2, ZNF384, UCKL1, CACNB3, RNF44, CPSF1, BTBD2, TTC24, UNC13D, LZTS2, ARHGAP33, PNPLA6, CLCN7, TEX261, PELP1, TOP3B, CENPT, NCOR2, ATG16L2, MTHFSD, CAPN15, ARRDC1, TBC1D9B, ZMIZ2, HECTD3, METTL3, UBQLN4, MAVS, STK36, EXOC7, TSC2, EAPP, MMS19, EXOC3, MAT2A, ANKZF1, DVL3, IVD, CPSF7, GIT1, MZF1, PIAS3, MDC1, MTA1, GTPBP2, RXRB, TAF1C, ZMIZ1, INF2, RAD9A, CNOT3, ESRRA, ZNF76, SH2D3C, CBFA2T3, MAN2C1, TBC1D17, MUS81, TJAP1, MED24, NCSTN, CIZ1, MAU2, IPO13, SS18L1, MYD88, PGAP3, INPPL1, UBA7, SLC17A9, SH2B1, UBP1, ENG, TESK1, PHYKPL, DDX17, PCGF3, SNX1, NCLN, PPP6R1, STX16, RBP5, SYTL1, PTPN23, CCDC97, CLK2, FBXL6, CCNL2, FBRSL1, STK25, DNAH1, ZNF444, TAB1, TMUB2, DENND4B, ZNF707, LDB1, HAUS5, CLDN15, CORO6, CAMTA2, DMAP1, DNPEP, CUL9, EMC7, HDAC7, DGKZ, COX7B, L3MBTL1, BET1L, TNPO2, SP2, ZDHHC8, PCED1A, OSBPL5, PIGG, LPCAT4, MBD6, EML3, ERCC3, SYMPK, PCIF1, TOM1L2, FAU, RNF113A, ATIC, WRAP73, TTLL3, SAP18, VILL, ZNF512B, ZRANB2, MAN1B1, TTC7A
Column: 12964_2024_1732_MOESM2_ESM.xlsx-AKT1_AKT2_AKT3-Table_S18

Paper: PMC11241878 (part 5 of 5)
